Paper: PMC2893954
Gene lists read by software from the paper's tables and supplementary files (Rummagene). Names were converted to human gene symbols, whatever the organism studied; row order is not kept.

Column: pbio.1000408.s008.xls-Supplementary_Table_5-Unnamed_1
Caption: esiRNA were classified as validated hits. Primer sequences for utilized esiRNAs are presented in **Table S5**  Primer sequences used to generate secondary esiRNAs. AR, autosomal recessive; AD, autosomal dominant; spo, sporadic cases; ESE, Exonic splicing enhancers; na, not applicable, dbSNP, single nucleotide polymorphisms database at http://www.ncbi.nlm.nih.gov/projects/SNP/.(0.04 MB XLS)  Click here for additional data file
Genes (54): ACTB, AIP, ALOX15, ALYREF, AP5Z1, ARCN1, ARHGEF1, ATXN3, BCAM, BRCA1, C6, CHCHD2, CKAP5, CNGA1, CREBBP, CWC22, DDB1, DRG2, E2F1, ETFB, FIZ1, GAK, GET1, HNRNPA0, HNRNPK, IGLON5, LIG4, LYRM7, MKNK2, MMRN1, OSBPL5, PDHX, PRPF40B, PSMD1, PSMD14, PSMD4, RAD51, RBBP8, RBM42, RECQL4, RSRP1, SEMA7A, SERPINH1, SLC39A12, SMCHD1, SMS, STAG2, TMEM267, TSKU, USP12, XPC, XRCC2, ZER1, ZMYND15

Column: pbio.1000408.s008.xls-Supplementary_Table_5-Unnamed_2
Genes (61): ACTB, AIP, ALOX15, ALYREF, ARCN1, ARHGEF1, ATXN3, BCAM, BRCA1, C6, CHCHD2, CKAP5, CNGA1, CREBBP, CWC22, DCAF1, DDB1, DNAJB4, DRG2, E2F1, ETFB, FAM110C, FIZ1, GAK, GET1, HNRNPA0, HNRNPK, IGLON5, LIG4, LYRM7, MKNK2, MMRN1, NTHL1, OSBPL5, PDHX, PRPF40B, PSMD1, PSMD14, PSMD4, RAD51, RBBP8, RBM42, RECQL4, RSRP1, SEM1, SEMA7A, SERPINH1, SLC39A12, SMCHD1, SMS, SNRNP200, STAG2, TMEM267, TPX2, TRMT2A, TSKU, USP12, XPC, XRCC2, ZER1, ZMYND15

Column: pbio.1000408.s004.xls-NHEJ_factors-ENSG
Caption: transcripts significantly decreased or increased the percentage of GFP positive cells, respectively (Figure 1D, **Table S1**)  Primary RNAi screening data. Red, esiRNAs that decreased the frequency of homologous recombination below an average z-score of −2. Green, esiRNAs that increased the frequency of homologous recombination above an average z-score of 2. n.a., not available.(3.90 MB XLS)  Click here for additional data file
Genes (5): DCLRE1C, LIG4, XRCC4, XRCC5, XRCC6

Column: pbio.1000408.s004.xls-NHEJ_factors-Associated_Gene_Name
Genes (6): DCLRE1C, LIG4, PRKDC, XRCC4, XRCC5, XRCC6
